Paper: PMC3178722
Gene lists read by software from the paper's tables and supplementary files (Rummagene). Names were converted to human gene symbols, whatever the organism studied; row order is not kept.

Column: v1.xml-Table_2-GeneSymbol
Genes (50): DCLK1, SYN2, MAFF, PCP4, CLIC4, FGF1, PLOD2, VSNL1, HPRT1, ATP2B2, ATP2A2, GAD1, AQP1, DEPP1, CHGB, SYT1, IL1R1, CNN3, MT1X, MOAP1, TM4SF1, NEFL, PVALB, ZFP36, PTTG1IP, PMP22, S100A8, IFI16, NPTN, EFEMP1, CNR1, CRYM, SLC17A7, MCL1, GLRB, TXNIP, PALLD, NSF, RGS7, HMGB2, ZIC1, CDC42, GOT1, DDX3Y, SCG2, ATP5F1B, ATP6V1A, RTN1, ZFP36L1, F3

Column: v1.xml-Table_3-GeneSymbol
Genes (21): KIFAP3, ATP5F1A, LMO2, CHI3L1, SPOCK3, PAFAH1B1, RGS4, KCNK1, NDUFS4, IFITM1, CDK5R1, SYNJ1, TF, CAP2, MAPK1, SCAMP1, SYN2, HSPA8, CRYM, NME1, GOT1

Column: v1.xml-Table_5-Gene
Genes (9): NRG1, CHRNA7, VLDLR, DRD2, SELENBP1, AHI1, DRD3, DTNBP1, TGFBR2
